Source: Rummagene, which extracts columns of genes from supplementary tables. Genes are given as human symbols even where the study used another organism, and not in the table's order.

Genes (6): PDE4D, PENK, MEF2C, NPY2R, FOS, AKT1
Column: 41467_2024_Article_50024.nxml-Table_1-Gene; 41467_2024_50024_MOESM4_ESM.xlsx-Table_1-Unnamed_2

Paper: PMC11231212
